Source: Rummagene, which extracts columns of genes from supplementary tables. Genes are given as human symbols even where the study used another organism, and not in the table's order.

Genes (9): F10, F7, F5, F3, F11, F8, ATP5PF, F9, F2
Column: rsos170148.nxml--individual; rsos170148supp1.docx-0-Individual
Caption: we found that the full model had the lower WAIC value for each individual (**table 1**)  Difference in WAIC values between the full model and the reduced group-only model for each adult animal. The difference (dWAIC) is calculated as the WAIC scores for the group-only model minus the full model. The uncertainty around the difference is presented in dSEM2F11F2F9F4F10F8F7F6F1M1F5F3

Paper: PMC5541535
